Gene lists read by software from the paper's tables and supplementary files (Rummagene). Names were converted to human gene symbols, whatever the organism studied; row order is not kept.

Genes (593): ABAT ABCC4 ABCC5 ACADL ACADSB ACBD4 ACKR3 ACP3 ACTA2 ACTG2 ACTR2 ADAMTS5 ADCY7 ADGRG6 ADGRL4 ADIRF ADORA3 AGO2 AGR2 AGTR1 AHSP AIDA AKAP9 AKR1C1 AKR1C2 AKR1C3 ALDH1A3 ALDH3A2 ALOX15B AMACR ANAPC15 ANAPC2 ANG ANKRD36 ANPEP ANXA3 AOC1 APBA2 APLNR APOC1 APOE AR ARCN1 ARG1 ARG2 ARHGEF5 ARID1A ASF1B ASNS ASPM ASPN ATAD3A ATF3 AURKA AZGP1 BCAS1 BCL6 BGLAP BGN BICD2 BIRC5 BUB1B C1orf115 C1orf116 CA1 CA2 CAMK2N1 CANT1 CCL18 CCL2 CCN1 CCNA2 CCNB1 CCNB2 CCNE1 CCR1 CD14 CD151 CD163 CD200 CD36 CDC20 CDC37 CDC50B CDC7 CDCA3 CDH11 CDK1 CDKN3 CDV3 CEMIP CENPE CENPF CEP15 CEP55 CFB CFH CHMP4A CHN1 CHRDL1 CHRM2 CHRM3 CIRBP CKS2 CLDN8 CLPP CNIH4 CNN1 CNP CNPY3 CNTNAP2 COCH COL10A1 COL11A1 COL1A1 COL1A2 COL3A1 COL4A1 COL4A2 COL5A1 COL5A2 COL5A3 COL6A3 COPS7B COPZ2 CORO1C CPE CSF1R CSGALNACT1 CSPG5 CSPP1 CSRP1 CSRP2 CTBS CTSC CTSK CTSV CUX2 CYP1A1 CYP26A1 CYP26B1 CYP39A1 CYP4F12 CYTH2 DCN DDIT4 DDX39A DEAF1 DEFA1 DEFA4 DES DGKH DHCR24 DHRS7 DHX38 DIXDC1 DLGAP5 DMXL1 DNA2 DNAJC7 DNMT3B DONSON DPF2 DPP4 DPT DPYSL2 DTL DUSP1 DYSF EAF2 EGFL6 EGR1 EGR2 EIF2S3 EIF3G ELAPOR1 ENPEP ENPP2 ENTPD1 ENTPD3 ENY2 EPHX2 EPPK1 EVI2A EXOSC2 EZH2 F13A1 F3 FABP4 FAM174B FAP FBN1 FCGR3B FERMT1 FHOD3 FLCN FMO3 FMOD FN1 FOS FOSB FOXM1 FUCA1 FXYD3 GABRP GALNT12 GDF15 GHR GINS1 GINS2 GJA1 GMDS GMFG GMPR GNL3L GNMT GOLM1 GPNMB GREB1 GRP GSDMB GSTT1 GSTZ1 GTF2H3 GULP1 H2BC9 HAUS2 HBA1 HBB HBD HBE1 HBG1 HCLS1 HDLBP HERC6 HERPUD1 HGD HJURP HMGB2 HMMR HNRNPAB HOXB13 HOXB7 HOXC6 HPN HPRT1 HPS5 HSD17B6 HSPA9 HSPB8 HSPBP1 HSPH1 IBSP IFI27 IFI30 IFNA10 IFT56 IGF2 IGF2BP2 IGK IGSF6 IL1R1 IQGAP2 ITGA10 ITGAM ITGBL1 ITPKB JUN JUP KBTBD11 KCNJ2 KCNN2 KCTD12 KIF11 KIF14 KIF15 KIF18B KIF20A KIF4A KIFC1 KIZ KLF15 KLF4 KLK11 KLK2 KLK3 KNTC1 KPNA2 KPTN KRT13 KRT14 KRT15 KRT18 KRT5 LAMB1 LAMC1 LAPTM5 LAS1L LBR LEF1 LGALS1 LHFPL6 LMO2 LMOD1 LOXL2 LPCAT1 LPL LRP4 LRRC15 LRRC37A3 LRRN3 LSAMP LTBP2 LUM LY86 LY96 MAD2L1 MAFB MAFF MAGEA12 MAGEA3 MAGEA6 MAOB MAP4K4 MAZ MCM4 MCM6 MCM7 MCUB MEIS2 MELK MEPE MICOS10-NBL1 MKI67 MMD MME MMP11 MMP13 MMP2 MMP9 MPI MPO MRC1 MRGBP MRPL11 MS4A4A MS4A6A MSMB MT1E MT1F MT1G MT1H MT1HL1 MT1M MT1X MXRA5 MYBPC1 MYH11 MYL9 MYLK NAA15 NAAA NAV3 NBL1 NCAPD3 NCAPG NCAPG2 NCF2 NDRG1 NEFH NEIL3 NEK2 NEU1 NFIB NGLY1 NIBAN1 NIPSNAP3B NPDC1 NPY NR4A2 NRIP3 NRXN3 NUCB1 NUDT11 NUSAP1 ODAM ODC1 OIP5 OLFM4 OLFML2A OLFML2B OLFML3 OMD OR51E2 ORC6 P3H2 PABPN1 PAF1 PAGE4 PAK1IP1 PAMR1 PBK PCLAF PCOLCE PCP4 PDE2A PDE4B PDE8B PDIA3 PDZRN3 PECAM1 PEMT PGM3 PHTF2 PLA1A PLCB2 PLOD2 PLS3 PLXNA1 PMEPA1 PMP22 PNN PODNL1 POLQ POSTN PPBP PPEF1 PPL PPP1R10 PPP1R14B PRC1 PRPF39 PRR11 PRSS53 PRSS8 PRX PTGDS PTGS2 PTOV1 PTPN13 PTPRD PTPRE PTPRN2 PTPRZ1 PTTG1 PTX3 PUS7 QDPR RAB31 RAB3B RACGAP1 RAD51 RAI14 RAP1GDS1 RASL11B RDH11 RFTN1 RHOBTB1 RLN1 RNASE1 RNASE3 RNASE4 RNASE6 RNF19A RPL10L RRM2 S100A2 S100A4 S100A8 SATB1 SCP2 SDC1 SEC14L2 SEC61A1 SELENBP1 SERHL2 SERPINA3 SERPINE2 SERPINF1 SERPINI1 SFRP1 SGK1 SGSH SGTA SHMT2 SIL1 SLA SLC1A3 SLC22A3 SLC38A6 SLC39A14 SLC44A4 SLC4A1 SLC5A3 SLC7A7 SLPI SMC4 SMC6 SMPDL3A SMS SNAI2 SNRNP40 SNX6 SORD SPAG5 SPARC SPDEF SPDL1 SPDYE2 SPINT1 SPOCK1 SPP1 SQOR SRGN SSX4 ST6GAL1 STAB1 STAG2 STC2 STEAP4 SULF1 SULT1A1 SV2B SVEP1 SYNE3 SYNJ2BP SYNM SYT17 TACC3 TACSTD2 TADA3 TAGLN TAOK3 TARDBP TCEAL2 TCF21 TECR TENT5C TFRC TGFBI TGFBR1 THBS2 THBS4 THY1 THYN1 TK1 TLE1 TMEM106C TMPRSS2 TNFAIP6 TNFSF10 TNS3 TOP2A TPM2 TPX2 TRAPPC10 TRIM28 TROAP TRPM4 TRPM8 TSPAN1 TSPAN5 TSPAN8 TTC13 TTC38 TTK TTPA TUBB2A TYMS TYROBP UAP1 UBE2W UBQLN2 UGT2B15 URB2 VCAM1 VCAN VIM VPS52 VSIG4 VWA1 WIF1 WLS WNT5A WNT5B XBP1 XPNPEP3 XPO1 ZFP36 ZNF160 ZNF552 ZNF721 ZWINT
Column: mmc1.xlsx-Sheet1-Supplementary_Table_1_Detailed_information_of_differentially_expressed_genes_in_GSE32269

Genes (1865): ABAT ABCC1 ABCC4 ABHD14A-ACY1 ABHD17C ABHD2 ABHD3 ACAA1 ACAD11 ACAD8 ACADL ACADSB ACAP3 ACBD6 ACCS ACOT7 ACOX1 ACP3 ACSL1 ACSL3 ACSL5 ACSL6 ACSM3 ACTL10 ACTL6B ACTR1A ACYP1 ACYP2 ADAM10 ADAM23 ADAM9 ADAMTS1 ADAMTS14 ADD2 ADD3 ADGRL1 ADGRL3 ADH5 ADI1 ADIRF ADRB2 AEBP1 AGMAT AGO2 AGPS AGTPBP1 AGTR1 AK3 AKAP9 AKIRIN2 AKR1C2 AKR1C3 AKTIP ALDH1A3 ALDH3B2 ALDH6A1 ALG10 ALMS1 ALYREF AMACR AMD1 AMDHD1 AMER2 AMH ANG ANKRD22 ANKRD29 ANKRD36 ANKRD6 ANKRD65 ANLN ANO3 ANP32E ANXA11 ANXA3 AP1S2 AP3B2 APELA APLP1 APLP2 APOF APOOL APP APPL2 AQP11 AR ARC ARFGEF3 ARG2 ARHGAP11A ARHGAP11B ARHGAP4 ARHGAP5 ARHGAP6 ARHGAP8 ARHGAP9 ARHGDIB ARHGEF26 ARHGEF37 ARL4C ARL6 ARLN ARMCX2 ARPC5 ARPIN ARRDC4 ARSD ASAH1 ASB13 ASB9 ASCL1 ASF1B ASPHD2 ASPM ASS1 ASXL3 ATAD1 ATAD2 ATP10D ATP1A3 ATP1B1 ATP2B1 ATP2B4 ATP6V1E2 ATP7A AURKA AURKB AUTS2 AZGP1 B3GALT2 B3GLCT B3GNT2 B4GALT4 BAALC BAG3 BANK1 BARD1 BCAM BCAS1 BCLAF3 BEND4 BEX4 BGN BICC1 BICD1 BIRC5 BLACAT1 BLMH BLOC1S6 BLVRB BMAL2 BMPR1A BMPR1B BMX BOK BORA BRCA1 BRCA2 BRIP1 BTBD3 BTN1A1 C10orf143 C11orf52 C1GALT1 C1orf115 C1orf116 C1orf210 C2CD4A C2orf72 C3orf70 C4orf46 C5orf34 C6orf132 C8orf76 C8orf88 C9orf152 C9orf40 CA10 CA12 CA13 CA8 CAB39L CABP7 CABYR CACHD1 CACNA1A CACNA1B CACNA2D1 CACNA2D3 CACYBP CALB1 CALCB CALHM2 CAMK1D CAMK2D CAMKK2 CANT1 CAP2 CAPN5 CAPRIN1 CAT CBFA2T3 CBR4 CBS CBX1 CBX5 CCBE1 CCDC160 CCDC177 CCDC34 CCDC83 CCDC88A CCDC88C CCN1 CCNA1 CCNA2 CCNB1 CCND1 CCNE2 CCNF CCNG2 CCNJL CCR10 CD109 CD46 CDC20 CDC25B CDC42EP5 CDC45 CDC6 CDC7 CDCA2 CDCA3 CDCA4 CDCA5 CDCA7 CDCA7L CDCA8 CDH1 CDH10 CDH12 CDH17 CDH2 CDH26 CDIP1 CDK1 CDK19 CDK5R2 CDKAL1 CDKN1A CDKN1B CDKN2A CDKN2B CDKN3 CDS1 CDT1 CDYL2 CEACAM5 CEBPA CELF4 CELSR2 CELSR3 CEMIP2 CENPA CENPE CENPF CENPK CENPL CENPM CENPU CENPV CENPW CEP131 CEP162 CEP170 CEP170B CEP19 CEP55 CEP72 CEP76 CEP78 CERK CERS4 CFAP20DC CFAP298 CFAP69 CGN CGREF1 CHAF1B CHD7 CHDH CHGA CHGB CHMP4A CHN1 CHN2 CHPT1 CHRM1 CHRNA1 CHRNA3 CHRNA9 CHST11 CHSY1 CIART CIB1 CIBAR1 CITED1 CKAP2L CKAP5 CKLF CKS1B CKS2 CLDN11 CLDN3 CLDN7 CLDN8 CLK4 CLPX CLRN3 CLTRN CLU CLVS1 CMBL CMPK1 CMPK2 CMTM3 CMTM4 CNKSR1 CNRIP1 CNTN3 CNTRL COBL COCH COL12A1 COL16A1 COL4A5 COL9A2 COLEC12 COPS3 CORO1A CORO1C CORO2A CORO2B COTL1 COX16 COX7A2L COXFA4L3 CPED1 CPLX1 CPLX2 CPNE2 CPNE3 CPNE4 CPT1C CPVL CRABP2 CRACD CREB3L1 CREB3L4 CREBL2 CREG1 CRISP3 CRISPLD1 CRMP1 CROT CRTAC1 CRTAP CRY1 CRYBA2 CRYL1 CSGALNACT1 CSPG5 CSRNP3 CSTF3 CTAG1A CTAG2 CTAGE4 CTBP2 CTBS CTDSP1 CTHRC1 CTNND1 CTPS1 CTSH CTSO CTSV CTXN1 CUX2 CWH43 CX3CL1 CXCL1 CXCL16 CXCL6 CXCL8 CXCR4 CXXC4 CYB561 CYB561A3 CYB5R2 CYB5R4 CYFIP1 CYP1B1 CYP2U1 CYP39A1 CYP4F8 CYRIA CYSTM1 D2HGDH DAAM1 DACH1 DAND5 DAPL1 DBNDD2 DBR1 DCLK1 DCX DCXR DDC DDHD1 DDI2 DDIT4 DDX11 DDX39A DDX3Y DDX46 DECR1 DEGS1 DEK DENND2B DEPDC1 DEPDC1B DEPDC7 DERA DHCR24 DHFR DHRS3 DHRS7 DHX32 DIAPH3 DIO1 DISP2 DLGAP5 DLX1 DLX5 DLX6 DMRT1 DMRTC1 DMXL1 DNA2 DNAH5 DNAJA2 DNAJC22 DNAJC6 DNASE2B DNMT1 DNPH1 DOCK11 DOCK3 DONSON DOT1L DPP4 DPYSL2 DPYSL3 DPYSL5 DSC2 DSG2 DSN1 DTL DTNA DUSP19 DUSP26 DUSP4 DUSP5 DUSP6 DYNC1I1 DYNC2I2 DYNLT2B DYRK4 DZIP1 E2F1 E2F5 E2F7 E2F8 ECHDC2 ECHDC3 ECI2 ECM1 ECT2 EDNRA EEF1AKMT3 EEF2K EEIG2 EFCAB7 EFNA1 EFNA4 EFNA5 EFNB2 EGF EHF EID2B EID3 EIF1AY EIF2AK4 EIF2B3 EIF4EBP1 ELAVL1 ELAVL2 ELAVL4 ELF4 ELK4 ELL2 ELL3 ELMO3 ELOVL6 ELP4 EMB EMILIN3 EML4 EML6 EMX2 ENC1 ENDOD1 ENO2 ENPP4 ENPP5 ENTPD5 ENTREP1 EOGT EPDR1 EPHA3 EPHA4 EPHA7 EPHB6 EPHX1 EPHX2 EPN3 ERC2 ERGIC1 ERICH3 ERICH5 ERMAP ERP27 ESPL1 ESRP2 ETS2 ETV1 ETV4 ETV5 EXO1 EXOC2 EXOSC8 EXOSC9 EXPH5 EYA1 EZH2 F2RL1 F5 FA2H FADS1 FAH FAM110B FAM111B FAM161A FAM174B FAM184A FAM219B FAM241A FAM3B FAM50B FANCE FANCG FANCI FANCL FAT1 FBP1 FBXL2 FBXL20 FBXO25 FBXO5 FBXO6 FECH FEN1 FFAR2 FGD1 FGF13 FGF14 FHL2 FIG4 FIGN FIRRM FJX1 FKBP10 FKBP11 FKBP5 FLNB FLRT3 FNDC10 FNIP2 FOLH1 FOXA1 FOXD1 FOXL2 FOXM1 FOXO6 FRAT2 FRMD3 FRMD5 FRY FRZB FSCN1 FSD1 FSD1L FSTL5 FUCA2 FUNDC1 FXYD6 FYB2 FYN FZD1 FZD10 FZD5 FZD9 GAB2 GABARAPL1 GABBR2 GAD1 GADD45A GALNT11 GALNT3 GALNT7 GAS2L3 GASK1B GATA2 GC GCOM1 GEM GFPT1 GGH GGT1 GGTLC1 GHR GINS1 GJB1 GJC1 GKAP1 GLCCI1 GLMP GLRB GLRX2 GLTP GLUD1 GLYATL1 GNA13 GNA15 GNAO1 GNAS GNAZ GNB4 GNG8 GNMT GNPNAT1 GNS GOLGA6L4 GOLGA7B GOLGB1 GOLIM4 GPC5 GPR137B GPR137C GPR143 GPR160 GPRC5B GPRIN2 GPSM2 GPT2 GPX3 GRAMD1B GRHL2 GRTP1 GSDME GSPT2 GSTP1 GTSE1 GUCY1A1 GULP1 GXYLT2 H1-0 H1-2 H1-3 H2AC6 H2AC8 H2AJ H2AZ2 H2BC12 H2BC12L H2BC21 H2BC5 H3C6 H4C8 HACD1 HACD2 HADHB HAO1 HAPLN1 HAUS1 HAUS2 HAUS8 HDDC3 HDGFL3 HEBP1 HEBP2 HECW2 HELLS HENMT1 HERC3 HERC5 HES6 HEY1 HEY2 HGD HIBADH HINT3 HJURP HLA-A HLA-DMA HLA-DMB HLA-DRA HLF HMGB3 HMGCL HMGCS2 HMGN3 HMMR HMX2 HNF4G HOMER2 HORMAD1 HOXA10-HOXA9 HOXA13 HOXA7 HOXB13 HOXB2 HOXB3 HOXB5 HOXB6 HOXB7 HOXC6 HOXD11 HOXD13 HOXD8 HPCA HPDL HPGD HPN HPSE HRAS HS3ST2 HS6ST2 HSPA2 HSPA4 HSPA4L HTATIP2 HUNK ICAM3 ID1 ID4 IDH1 IER3 IER5 IFIT3 IFITM2 IFITM3 IFT80 IGF1 IGF1R IGF2BP3 IGFBP7 IGFBPL1 IGSF11 IGSF5 IGSF8 IHH IL12RB2 IL13RA2 IL1R1 IL6R ILDR2 ILKAP IMMP2L IMP3 INA INAVA INHBE INPP1 INSIG1 INSM1 INTS6L INTS7 IQCJ-SCHIP1 IQGAP2 IRAK1BP1 ISL1 ISL2 ISOC1 ISX ISY1-RAB43 ITGAV ITGB3BP ITGB5 ITPRID2 ITPRIPL2 IVD IVNS1ABP JADE1 JAKMIP1 JAKMIP2 JAZF1 KANK4 KATNA1 KATNAL1 KBTBD12 KBTBD8 KCNC1 KCND2 KCNG3 KCNH2 KCNH3 KCNK3 KCNMA1 KCNN2 KCNS3 KCTD11 KDELR3 KDM6A KHDRBS3 KIAA0930 KIAA1549 KIF11 KIF13B KIF14 KIF15 KIF16B KIF18A KIF18B KIF1A KIF20A KIF21B KIF23 KIF2A KIF2C KIF3A KIF4A KIFC1 KIT KLC1 KLHL14 KLHL2 KLHL7 KLK2 KLK3 KLK4 KMT5B KNL1 KNTC1 KPNA2 KRABD4 KRT15 KRTCAP3 L3HYPDH L3MBTL3 L3MBTL4 LAD1 LAMB2 LAMP2 LAMP3 LAPTM4B LATS2 LBH LCLAT1 LCORL LCP1 LDAF1 LDHB LDHC LDLRAP1 LGALS3BP LGALS8 LGALSL LGI1 LHFPL2 LHFPL3 LHFPL4 LHFPL6 LHX2 LIFR LIG1 LIMD1 LIPH LITAF LMNB1 LMNB2 LMO2 LNPK LPAR3 LPCAT3 LPGAT1 LPL LPP LRCH2 LRG1 LRP4 LRRC10B LRRC31 LRRC34 LRRC4C LRRC8B LRRC8E LRRN1 LRRN3 LSAMP LXN LYPD6B LYPLAL1 LYRM1 MAB21L1 MAB21L3 MACIR MAD2L1 MAFB MAGEA12 MAGEA2 MAGEA3 MAGEA6 MAGED1 MAGEE1 MAGEH1 MAGOH MAK MALT1 MANEAL MAOA MAP1B MAP7D2 MAPK13 MAPRE2 MARK1 MASTL MATCAP2 MB MB21D2 MBNL3 MBOAT1 MCAM MCCC1 MCCC2 MCM10 MCM2 MCM3 MCM4 MCM5 MCM6 MCM7 MCOLN3 MCUB MED27 MEIS2 MELK MEST METRN METTL21A METTL3 METTL4 MGA MGMT MGST1 MGST2 MIA3 MICOS10-NBL1 MICU2 MICU3 MID2 MINDY2 MINPP1 MIS18A MKI67 MLEC MLLT11 MLPH MMAA MMD MME MMP10 MMP16 MMP7 MMP9 MMUT MN1 MND1 MNS1 MOB1B MPC2 MPHOSPH9 MPZL2 MRAP2 MREG MRLN MRPL22 MRPS25 MRPS31 MRPS6 MSANTD3-TMEFF1 MSH2 MSI2 MSMB MSRB2 MTCL1 MTERF4 MTHFD2 MTM1 MTREX MTURN MUTYH MYBL1 MYBL2 MYBPC1 MYO19 MYO6 MYO9A MYZAP N4BP1 NAAA NANOS1 NANP NAP1L2 NASP NAV2 NBEA NBL1 NCAPD2 NCAPG NCAPG2 NCAPH NCOA2 NCOA4 NCR3LG1 NDC80 NDFIP2 NDN NDRG1 NDRG4 NEDD4L NEFL NEFM NEGR1 NEIL3 NEK2 NELL1 NELL2 NEO1 NET1 NETO2 NEU1 NEURL1B NEURL3 NEUROD1 NEXMIF NFE2L3 NFIX NFKBIZ NHLH2 NHS NHSL3 NICOL1 NIPAL3 NKX2-1 NKX2-3 NKX2-5 NKX3-2 NLRP2 NME3 NME4 NME7 NMI NMU NNT NOL3 NOL4 NOTCH2 NOVA1 NPAS2 NPC2 NPHP3 NPNT NPTX1 NPTX2 NPW NQO1 NR2F2 NR3C1 NR5A2 NRCAM NRM NRN1 NRSN1 NRTN NSD2 NSG1 NSG2 NTAQ1 NTS NTSR2 NUBPL NUDT1 NUDT11 NUDT13 NUDT19 NUDT4 NUF2 NUP85 NUPR1 NUSAP1 NXPH1 NYNRIN OCA2 OCLN OGDHL OGFRL1 OGT OIP5 OLFM1 OLFM3 OPLAH OR51E1 ORAI3 ORC1 ORC5 OSBPL3 OSBPL6 OXSM P3H2 P3H4 PABPC1L2A PACSIN3 PAFAH1B3 PAG1 PAK1IP1 PAK3 PAK6 PALS1 PANK1 PAQR6 PARP2 PARP8 PARPBP PARVB PAX5 PAX6 PBK PBLD PCBP4 PCDH8 PCDHB7 PCGF6 PCLO PCMTD1 PCNA PCOLCE2 PCSK1 PCSK1N PCSK2 PCYOX1 PDE2A PDE3A PDE5A PDGFA PDLIM1 PDLIM2 PDXP PDZK1IP1 PDZRN3 PEG10 PEX11A PEX7 PF4V1 PGAP1 PGAP3 PGBD1 PGBD5 PGF PGGT1B PGM3 PHACTR3 PHF19 PHKB PHLDA1 PHTF1 PHYHIPL PI15 PI4K2B PIDD1 PIGH PIK3CB PIMREG PIP4K2A PIP5K1B PIR PITPNC1 PITPNM1 PKDCC PKP1 PLA1A PLA2G12A PLA2G2A PLA2G7 PLAC8 PLCL2 PLD5 PLEKHG1 PLEKHG4B PLEKHH1 PLEKHO1 PLIN3 PLK1 PLK4 PLOD1 PLOD2 PLP2 PLPP1 PLPP2 PLPP3 PLPP5 PLPP6 PLPPR1 PLS1 PLSCR4 PM20D2 PMAIP1 PMEPA1 PMM1 PNKD PNMA1 PNMA2 PNMA6A PNMA8A PNP PNPLA4 POGK POGLUT2 POLD1 POLE2 PON2 POPDC1 POTEM POU2AF3 PPA2 PPIC PPM1D PPM1H PPP1R18 PPP1R1B PPP1R3D PPP2R2A PPP3CA PPP4R4 PPP6R1 PRAC1 PRC1 PRDM13 PRDX6 PRELID2 PRICKLE2 PRIM1 PRIMA1 PRKAG2 PRKAR1A PRKCD PRL PRLR PROCR PROM1 PROSER2 PROX1 PRPH2 PRR11 PRR15 PRR16 PRR5 PRRG1 PRSS23 PRSS8 PRTFDC1 PRXL2C PSIP1 PSMB9 PSMC3 PSMC3IP PSMD14 PSMG1 PSRC1 PTBP3 PTCHD1 PTEN PTGFR PTGR1 PTPRG PTPRT PTPRZ1 PTTG1 PUS3 PWWP3B PXDN PYGO1 QSER1 RAB11A RAB26 RAB27A RAB28 RAB3C RAB4A RAB9B RABEP2 RABGAP1L RACGAP1 RAD51AP1 RAD54B RAD54L RAI2 RAMP1 RAP1GAP RAP1GDS1 RASSF3 RB1 RBBP8 RBL2 RBM11 RBM38 RBM4 RBMS1 RBP1 RCAN3 RCOR2 RDH10 RDH11 RECQL4 REEP1 RELL1 REPS2 REST RETSAT REV3L REXO2 RFC4 RFK RFWD3 RFX6 RFXAP RGL1 RGS10 RGS16 RGS2 RGS20 RGS7 RHBDF1 RHD RHEBL1 RHOU RHPN2 RIBC2 RILPL2 RIMKLB RIMS2 RIPK2 RIPOR2 RIPPLY2 RIPPLY3 RLN1 RLN2 RNASE4 RNASEH2A RND3 RNF125 RNF128 RNF13 RNF135 RNF138 RNF157 RNF182 RNF183 RNF43 RNLS ROBO1 ROBO2 ROR2 RPA3 RPL22L1 RPL31 RPRM RPS24 RPS29 RPS6KA2 RRAGD RRM1 RRM2 RSL1D1 RTKN2 RUMY1 RUNDC3A RUNX1T1 RUVBL2 RWDD2A RXRA RYR1 S100A10 S100A2 S100A6 SAAL1 SAC3D1 SACK1D SAE1 SALL2 SALL3 SAMD9 SAMHD1 SAP18 SAT2 SBSPON SC5D SCAND3 SCG2 SCG3 SCN2A SCN3B SCUBE2 SEC14L1 SEC62 SECISBP2L SEL1L SELENBP1 SELENOM SELENOP SELENOS SEMA6D SERGEF SERINC1 SERINC5 SERP1 SERPINB1 SERPINF1 SERTAD4 SESTD1 SEZ6 SEZ6L SF3A3 SFTPA1 SGCB SGCE SGMS1 SGMS2 SGO2 SH2B3 SH3BGRL2 SH3GL2 SH3RF1 SH3RF3 SHANK2 SHB SHISA8 SHISAL1 SHLD2 SHMT2 SHROOM3 SI SIDT2 SIX2 SIX3 SKA1 SKA2 SKA3 SKP2 SLBP SLC12A8 SLC16A6 SLC16A7 SLC1A1 SLC20A1 SLC22A3 SLC25A19 SLC25A27 SLC25A37 SLC25A43 SLC26A7 SLC28A3 SLC2A10 SLC2A12 SLC30A4 SLC35D3 SLC35F2 SLC35G2 SLC36A1 SLC36A4 SLC37A3 SLC38A1 SLC38A11 SLC39A6 SLC3A1 SLC43A1 SLC44A4 SLC44A5 SLC45A2 SLC45A3 SLC46A3 SLC4A4 SLC4A8 SLC60A1 SLC66A3 SLC68A1 SLC6A8 SLC7A11 SLC7A13 SLC7A5 SLC7A8 SLC8A1 SLC9A1 SLC9A2 SLC9A6 SLC9A7 SLCO1B3 SLCO3A1 SLCO5A1 SLF1 SLFN13 SLIT2 SLITRK6 SMAD9 SMC2 SMC3 SMC4 SMC6 SMCO3 SMCO4 SMIM13 SMIM14 SMIM31 SMN1 SMNDC1 SMOC1 SMOC2 SMPDL3A SNAP25 SNCAIP SNRPD1 SNRPN SNX1 SNX10 SNX7 SOAT1 SORD SORT1 SOWAHA SOX11 SOX2 SOX8 SOX9 SPAG5 SPARC SPATA18 SPATA20 SPATA6 SPC25 SPDEF SPDL1 SPHK1 SPINK1 SPON1 SPRED1 SPRY2 SQOR SRXN1 SSTR2 SSX2IP ST14 ST3GAL5 ST6GALNAC1 ST6GALNAC2 ST8SIA5 STAMBPL1 STAP2 STARD3NL STARD4 STC1 STEAP1 STEAP2 STEAP4 STIL STMN1 STOM STON1 STOX1 STX19 STX1A STXBP1 STYK1 SUCLG2 SULF2 SULT4A1 SUMF1 SUPT16H SV2A SVBP SVOP SYBU SYCE1 SYK SYNCRIP SYNE3 SYNE4 SYNGR2 SYNGR3 SYNJ2BP SYP SYT1 SYT11 SYT13 SYT17 SYTL1 SYTL2 TACC2 TACC3 TAF5 TAGLN2 TAGLN3 TAOK3 TARP TBC1D31 TBC1D8B TBCB TC2N TCEA3 TCF19 TCF24 TCF7L2 TCP11L1 TDRD1 TDRP TEAD1 TEAD4 TEKT2 TENM4 TENT4B TENT5A TESK2 TEX15 TEX30 TFDP1 TGFBI TGFBR3 THBS4 THNSL2 THRB THUMPD1 TIAM1 TIGD2 TIMELESS TIMMDC1 TIMP2 TIMP3 TIPE1 TLE1 TLE3 TM4SF1 TM7SF2 TM9SF3 TMC4 TMC5 TMCC3 TMCO4 TMED6 TMEFF2 TMEM120A TMEM121B TMEM14B TMEM14C TMEM150A TMEM150C TMEM168 TMEM170A TMEM170B TMEM176A TMEM178A TMEM184C TMEM192 TMEM237 TMEM245 TMEM254 TMEM255A TMEM35A TMEM42 TMEM47 TMEM54 TMEM63C TMEM74 TMEM87A TMEM87B TMEM98 TMOD1 TMPO TMPRSS2 TMPRSS3 TMTC1 TNFRSF14 TNFRSF1A TNFSF10 TNFSF13 TNFSF4 TOB1 TOE1 TOP2A TOR1B TOX TOX3 TPD52L1 TPH1 TPK1 TPM4 TPX2 TRAF3IP2 TRAM1L1 TRAPPC6A TRHDE TRIB2 TRIL TRIM47 TRIM59 TRIM68 TRIM9 TRIQK TRMT10A TROAP TRPC1 TRPM4 TRPM8 TRPV6 TSC22D1 TSN TSPAN1 TSPAN14 TSPAN5 TSPAN7 TSPO TTC13 TTC28 TTC39C TTC6 TTLL7 TUBA1A TUBA1B TUBA4A TUBB TUBB2A TUBB2B TUBB3 TUBB4B TUBB6 TUBG1 TUT7 TWSG1 TXNIP TYMS UBASH3B UBE2C UBE2M UBE2Q2 UBE2S UBE2T UBR7 UCHL1 UCP2 UFD1 UGT1A1 UGT2B15 UGT2B4 UHRF1 UNC5B UPK3A USP1 USP18 USP54 VASN VCAN VDAC3 VGF VIPR1 VLDLR VMA22 VOPP1 VSIG10L VSTM2L VTI1B WASF1 WDHD1 WDR11 WDR54 WDR76 WNT5A WSB1 WWP1 XK XPR1 XRCC1 YAP1 YIPF1 YIPF6 YPEL5 ZBBX ZBTB10 ZBTB16 ZBTB20 ZBTB21 ZBTB42 ZBTB8A ZBTB8B ZCCHC10 ZCCHC24 ZDHHC9 ZG16B ZIC3 ZKSCAN1 ZMAT4 ZMYND12 ZNF114 ZNF217 ZNF25 ZNF275 ZNF285 ZNF331 ZNF350 ZNF367 ZNF415 ZNF432 ZNF468 ZNF488 ZNF502 ZNF506 ZNF516 ZNF521 ZNF532 ZNF536 ZNF587B ZNF613 ZNF615 ZNF616 ZNF649 ZNF658 ZNF677 ZNF680 ZNF711 ZNF750 ZNF792 ZNF804A ZNF813 ZNF862 ZNF879 ZNF883 ZNF91 ZWINT
Column: mmc2.xlsx-Sheet1-Supplementary_Table_2_Detailed_information_of_differentially_expressed_genes_in_GSE32967

Genes (309): A1BG ABLIM2 ADIRF AGR2 AGR3 ANK2 ANXA1 APOD AR ARHGDIB ARHGEF39 ASCL1 ASF1B ASPM ATCAY ATP7B AURKB BARX2 BATF2 BHLHE22 BIRC3 BMP5 BMPR1B C20orf204 C21orf58 C2CD4C CABP7 CACNA1B CALD1 CASP4 CAVIN1 CCL2 CCNO CD37 CD44 CD52 CD74 CDC25C CDCA3 CDCA5 CDCA8 CDK1 CDK5R2 CDKN2D CECR2 CELF4 CEND1 CENPA CEP55 CEP72 CERKL CFAP144 CFAP251 CFAP276 CIB2 CLCNKA CLCNKB CLDN9 COL18A1 COL2A1 CPLX2 CRABP1 CRACDL CST3 CTSZ CYBA DAPL1 DCTD DDC DEPDC1 DEPDC1B DLGAP1 DLX5 DLX6 DMC1 DNAAF3 DNAJC22 DNER DOC2A DPF1 DPYSL5 DRD2 DSEL DUSP26 E2F1 E2F7 E2F8 EBF3 EFNA3 EFR3B ELAVL3 ELL2 ESCO2 ESPN FAM131B FBXO43 FEZF1 FNDC11 FOLH1 FOXJ1 FOXM1 FOXN4 FOXO6 FRMPD2 FSD1 FUT2 FZD9 GABARAPL1 GCK GMFG GNAO1 GNG13 GNG8 GOLGA7B GOLIM4 GREB1 GRIN3A GSTP1 GTSE1 GULP1 GYPC H2AC17 HCST HJURP HLA-DPA1 HLA-DPB1 HLA-DRA HLA-DRB1 HMMR HPCA HPN HRK IFI27L2 IFITM2 IGDCC3 IGFBP7 IGLL1 IGSF10 IGSF21 IL32 ILDR2 INA INSM1 IQGAP3 KCNH3 KCNJ6 KCP KIF14 KIF15 KIF18B KIF19 KIF20A KIF23 KIFC1 KRABD1 LAPTM5 LCN15 LDB3 LDHB LGALS1 LGALS3 LGI2 LHX2 LRRC10B LY6H LY6K LZTS3 MAJIN MAOA MAPK4 MCM10 MCOLN3 MELK MGP MKI67 MS4A15 MSI1 MSN MT1E MT1X MT2A MTFR2 MUC16 MUCL1 MXD3 MYBL2 MYC NALF1 NANOS1 NBL1 NDRG4 NEB NEK2 NEU1 NEURL1 NFATC4 NFKB1 NKX2-1 NKX3-1 NLRP1 NOL4 NOS1 NPAS4 NPPC NREP NUF2 NUP62CL NUPR1 NWD1 OGDHL PAX6 PFKFB2 PHLDA2 PIMREG PLK1 PMEPA1 POLR2J3 PRAC1 PRC1 PRPH PSRC1 PTH2 PYY QKI RAB3B RAD51 RAET1G RASL10B RASSF6 RBBP8NL RDM1 REEP2 RGCC RGS1 RIMS3 RIPPLY3 RNASEH2A RND2 RNF183 RPS6KL1 RRM2 RTN1 RUNDC3A S100A10 S100A4 SAPCD2 SATB2 SELENOM SGO1 SH3BGRL SHD SHOX2 SKA1 SLC13A3 SLC45A3 SMC2 SMC6 SNCAIP SNTG2 SPARC SPC24 SPC25 SPDEF SPON2 SPTBN4 SRGN SRPK3 ST6GALNAC2 STEAP1 STMND1 STOX1 SYCE2 SYNGR4 SYT1 SYT5 TAFA1 TAGLN TAGLN3 TBX3 TEKT2 TEN1 TENT5A TES TESC TFF2 TICRR TIMP1 TLCD3B TMEM145 TMEM238 TMEM63C TNFAIP3 TOP2A TPM4 TPO TPSB2 TROAP TRPM8 UBE2C UHRF1 UMODL1 UNC13A VAMP5 VIM WDR62 YBX2 YBX3 ZFP36L1 ZG16B
Column: mmc3.xlsx-Sheet1-Supplementary_Table_3_Detailed_information_of_characteristic_genes_of_neuroendocrine_prostate_cancer_cells_in_GSE137829

Paper: PMC12704070
